Paper: PMC11851537
Source: Rummagene, which extracts columns of genes from supplementary tables. Genes are given as human symbols even where the study used another organism, and not in the table's order.

Column: antioxidants-14-00143.nxml-Table_1-Antibody
Genes (5): BAX, GAPDH, NLRP3, NQO1, HMOX1
